Paper: PMC4389260
Gene lists read by software from the paper's tables and supplementary files (Rummagene). Names were converted to human gene symbols, whatever the organism studied; row order is not kept.

Column: ncomms7674.nxml--Name
Caption: to be associated with rDNA and involved in rDNA gene transcription (Fig. 3b and **Table 1**)  The top ten proteins sorted by NSAF in the mixture obtained from ePICh with RDN23TCOF1UBTFNOLC1CD3EAPTOP1CFL1LYARPOLR2ESSRP1SUPT16H
Genes (10): NOLC1 SSRP1 UBTF TOP1 TCOF1 POLR1G LYAR POLR2E CFL1 SUPT16H
